Paper: PMC11452537
Gene lists read by software from the paper's tables and supplementary files (Rummagene). Names were converted to human gene symbols, whatever the organism studied; row order is not kept.

Column: 42003_2024_6992_MOESM2_ESM.pdf-1-TAF1
Genes (9): EP400, RNF2, L3MBTL2, CXXC5, E4F1, RBFOX2, HDAC1, NR2C2, GMEB1

Column: 42003_2024_6992_MOESM2_ESM.pdf-1-KDM2A
Genes (7): JUN, ZNF574, BHLHE40, ZGPAT, ZNF335, MAX, SIN3A

Column: 42003_2024_6992_MOESM2_ESM.pdf-1-TFAP4
Genes (9): CTBP1, ATF7, MAZ, MAX, ASH2L, ATF1, JUND, ARID4A, VEZF1

Column: 42003_2024_6992_MOESM2_ESM.pdf-1-ARID4B
Genes (9): GABPB1, HDAC1, ZNF217, SIN3A, ZFY, THAP11, MAX, EGR1, LIN54

Column: 42003_2024_6992_MOESM4_ESM.xls-Additional_file_2-Unnamed_5
Genes (1095): ZNF610, CBFB, ZNF691, EZH2, ZNF570, HIC1, BMAL1, JUND, ZNF557, RBSN, ZBTB42, HCFC1, ZNF124, CREB3, ZBTB3, ISX, HHEX, NFIL3, NFIC, STAT1, IRF1, AFF1, SRSF1, ZNF512, CEBPD, SATB2, ZNF146, ELF4, TGIF2, HOXA10, BRCA2, ZNF79, ZNF395, ZNF546, SAP30, ZNF343, SMAD5, MECOM, MBD4, ZNF17, ZMIZ1, ZNF30, TMF1, LCOR, ZNF696, BHLHA15, ZUP1, THAP4, SP140L, IRF2, MTF2, ZNF101, THRA, TSC22D4, ZBTB4, DIDO1, PPARA, RNF2, FIP1L1, ZNF326, ZNF451, ZNF717, PRDM15, TAF9B, CHCHD3, HOXB7, CBFA2T3, THAP12, ILF3, GABPB1, CEBPA, BRF2, ZSCAN30, RBM22, ZNF157, ZNF800, DMBX1, SP2, RBBP5, E2F6, SUPT5H, E2F5, ZNF766, WT1, NFKBIZ, FOXK1, TOX2, ZZZ3, ZNF639, ZNF584, KMT2A, ZNF230, ZNF616, AGO1, VEZF1, TUT4, ZNF592, STAT5B, GLYR1, TBX3, HNF1A, ZBTB44, E4F1, ZNF8, ZNF329, ZNF280A, HOXA5, SNAPC4, ZNF583, ZSCAN5C, PBX2, FUBP1, TCF7L2, ZSCAN5A, POU2F2, ZBTB39, USF2, ZNF772, BCL6, MYRF, DMAP1, SRF, PHF8, PRDM10, GTF2B, ZNF511, SIN3B, NONO, OBI1, ZNF839, ZNF785, ZNF335, SMAD7, E2F2, ESRRG, UBTF, HMBOX1, TIGD3, FOXF2, MEIS1, KAT7, ONECUT1, TP63, TCF7, ZNF529, OVOL1, SP7, ZNF709, SNAI2, POU6F1, ZNF391, JDP2, HOXB13, SPDEF, ZNF280B, SFPQ, RBFOX2, ZBED5, ZNF837, AKNA, ZNF658, ZNF160, ZNF260, POGK, NFATC3, FOXM1, GMEB1, ZNF770, ATF3, NPAS2, OSR1, IKZF4, ZNF521, ZNF445, CC2D1A, PKNOX1, ZSCAN20, ZNF217, IRF4, XRCC5, ZBTB26, SRY, ZNF550, NR2C2, SMARCB1, PATZ1, ZNF12, ZC3H11A, RUNX1, OVOL3, HSF2, GMEB2, REL, MIER2, SOX6, ZHX2, TRIM22, KLF4, ZBTB11, ZNF626, RUNX3, SMAD1, EGR2, ZNF426, ZNF354B, ZNF654, ZNF75D, PHF5A, ZNF263, E2F3, ZNF678, BATF, ZNF433, KLF17, ZSCAN31, DNMT1, ZNF512B, TERF1, ZNF444, SKIL, GZF1, MEIS2, ZNF23, NCOA6, ZNF37A, DEAF1, RERE, MIXL1, MEF2B, HOXC10, SMAD9, ZBTB24, POLR2B, ZBTB40, SP5, MCM2, SOX13, ZNF518A, CDC5L, MEF2A, NSD2, NKX3-1, LCORL, LIN54, ATF4, IKZF3, ZSCAN32, YY2, ZNF891, CSRNP1, PBX3, PPARD, SAP130, ZMYM3, PIN1, ESRRB, ZNF488, ZNF703, ZEB2, ZNF843, ILK, KAT8, ZNF121, CERS6, HDAC1, MCM7, ZNF18, ZNF354C, CSRNP3, ZNF423, ZNF394, GATAD2A, HIVEP1, E2F1, SRSF3, LEF1, NCOA1, ZNF775, SAFB2, NFRKB, PITX1, TCF12, ZFP90, SIX1, IRF3, ZFP64, MTERF2, KDM6A, CCDC6, SKI, TEF, GATA4, BATF2, ZNF34, ZNF518B, ISL2, GLI2, CENPT, CHD2, ZBTB8A, ZNF225, BACH1, STAT5A, CBX3, ZNF10, ZNF184, XRCC3, ZNF398, ZSCAN21, DBP, KRABD5, GABPA, ZNF670, ZNF468, ZNF747, ZSCAN29, THRAP3, ELK3, ZNF112, ZNF567, NEUROD1, HOXD1, NELFE, ZEB1, HOXB5, DPF2, MCM5, ZNF749, ZIK1, ZNF674, THRB, EP300, ZC3H10, ZNF677, ZNF615, TBL1XR1, GLIS2, THAP9, ZNF318, SIX4, RAD51, MXI1, MNT, KLF11, ASH1L, ZNF383, AKAP8, GPN1, ZFP62, ARID3A, ZNF563, MIER3, ZNF44, EED, KLF9, ZNF431, CHD7, ZNF513, ZFAT, RCOR1, ZNF408, SPEN, ERF, YY1, INSM2, ZNF341, YBX1, KDM5B, MAZ, AFF4, ZNF232, ZNF414, FOSL2, POLR3A, ZNF276, ZBTB21, THAP7, ZNF646, ZBTB12, ARID4A, POLR2H, CREBL2, AHR, BMI1, ZNF251, MED8, HMGN3, BRD9, CTCF, ZNF664, ZNF181, ZNF436, FOS, REXO4, TBX18, XBP1, GTF2A2, ZNF41, USF1, ZNF589, ETV5, MLLT1, SMARCE1, RBPJ, ZNF761, ZNF526, ZBED4, ZNF114, PRPF4, SCRT2, ZNF544, ZMAT3, KLF10, HOMEZ, ZNF692, FUBP3, ZKSCAN5, ZNF600, RFX7, ZNF3, RFX5, HDAC2, ZNF136, SNRNP70, ZMAT5, ZHX3, ZNF180, ZNF33B, ZNF292, DDIT3, MIER1, LBX2, ZNF652, ZNF700, CTBP1, ZNF597, ZBTB7A, KDM2B, NR2F2, ZNF737, ZNF7, TFCP2L1, ZNF274, SREBF1, CSDE1, ZNF142, EBF1, SALL2, TBX2, KLF16, NR2F6, USF3, ZNF543, IKZF2, PRDM1, YEATS2, FOSB, ZNF614, ZNF605, ZNF560, ZNF484, THAP1, ZNF879, GABPB2, PAX5, FOXP4, SLC30A9, SOX5, GATA2, FOXO4, ARID3B, ZNF317, MATR3, ZFP69B, ZXDC, ZNF609, ZNF234, SETDB1, DR1, RARA, ZNF281, FOXQ1, TOE1, ZFPM2, CTCFL, E2F7, NFIX, ZNF169, MED13, CLOCK, PPP1R10, MXD1, KLF8, ZNF624, DDX20, ZNF841, ZNF319, NR1H2, CAVIN1, GATA1, ELK1, MBD2, BCL11A, NFYC, ZNF830, HMG20A, E2F8, MGA, FUS, ZBTB43, ZNF416, ETV4, PRDM2, ZNF143, ZIC2, ZNF740, ZNF707, STAG1, HNRNPUL1, MXD3, ZSCAN18, ZNF253, KDM4A, CBX8, TCF3, ZNF280C, ARNT, SMYD3, ZNF316, ZNF598, PTTG1, TRIM28, MAFK, ARID2, ESRRA, THAP8, ZNF324, ZNF347, ZNF280D, GATAD2B, EHF, RORA, ZNF672, PAF1, ETV6, ZFP36L1, CUX1, HMGXB3, ZNF527, NCOA3, DNMT3B, ZBTB5, YEATS4, HDAC8, PLSCR1, BCLAF1, EP400, TFE3, SCRT1, ASH2L, ZNF558, ZNF548, PHF20, ZBTB49, HSF1, NFXL1, NCOA2, ARID4B, ZFHX2, RCOR2, PLRG1, NR5A1, CBX5, NR2F1, PROX1, ZNF644, MYNN, ATF2, KLF15, ZNF227, NR2E3, HEYL, AEBP2, MBD1, ATM, ATAD3A, STAT6, POLR2G, CHD4, RHOXF2B, TCFL5, ZNF219, ZNF331, ZNF503, RBM14, PCBP2, FOXA3, ATF5, MLLT10, BORCS8-MEF2B, BNC2, ZNF148, SP3, ZBTB6, ZNF483, AHDC1, ZNF311, KLF5, ZSCAN4, HMGXB4, FOSL1, POU2F1, HIC2, MAFF, TFDP1, NAIF1, RELB, GLMP, ZNF547, RARG, JUN, NANOG, ZNF556, NACC2, ZNF621, HSF4, ZNF407, NCOA5, DACH1, ZNF19, HDGF, PHF21A, ZNF883, CBLL2, ONECUT2, ZNF773, RLF, SNAPC2, RFX1, ARNT2, ZNF551, ZNF197, KLF13, ZNF607, MSX2, SAFB, HES4, ZNF576, RB1, ZNF215, ZNF580, PPARG, RBM39, POU5F1, CREB1, TAF7, NKRF, E2F4, TFAP2B, MTA3, L3MBTL2, PRDM4, ZNF282, HBP1, ZNF235, CEBPZ, PYGO2, ZNF16, NFIA, CEBPB, ZNF784, BHLHE40, TBX21, ZNF302, ZNF404, ZNF608, ZFP3, MTERF4, MXD4, ZNF430, ZNF778, HNF1B, ZHX1, JARID2, HLF, ATF7, ZNF384, ZNF367, ZNF697, PAX8, MNX1, TFDP2, ELF2, ZNF70, ZNF786, KHSRP, NFYA, ATRX, BRCA1, SIRT6, ZNF507, DLX6, ZFX, ZNF296, CBX1, ZNF586, ELK4, ZNF211, RREB1, TAL1, ZNF629, NFE2, BCL11B, PHTF2, ZNF397, ZNF207, ZNF623, BCL6B, HINFP, ZNF350, EWSR1, ELF3, ZNF24, HNF4A, CAMTA2, GTF2E2, TRIM25, ZNF668, ETS1, CXXC5, SRSF9, NFAT5, ZNF816, NR5A2, IFI16, ZNF562, ZNF514, JRK, NBN, ZNF565, ZC3H13, CHAMP1, CREM, TRIM24, ZNF446, SP110, JUNB, GLIS3, U2AF1, ZFP36L2, DMTF1, GFI1, PTBP1, ZNF275, FOXK2, TFCP2, ZKSCAN3, SMARCA4, ZNF57, ZNF248, TCF15, ZNF432, ZFP36, ZNF333, CBX2, TSHZ1, HNRNPLL, ZSCAN26, ISL1, ZNF449, ZFP14, TSHZ2, ZBTB25, KAT2B, TAF1, ZNF33A, KDM3A, MEF2D, HOXA3, NRL, NFKB2, TRIP13, RXRB, ZBTB33, ZNF555, PML, NCOR1, ATF6, IRF9, MYC, TEAD4, IRF5, BACH2, ZNF155, PHB2, REST, WRNIP1, HOXA7, ATF7-NPFF, ZSCAN16, ZNF865, RFXAP, ZNF585B, MYBL2, NFE2L2, MTF1, SRSF4, NCOA4, RARB, NFIB, ZNF596, NR3C1, ZNF530, BCL3, ZNF699, ZNF680, ZNF83, U2AF2, KDM2A, ZNF48, ZNF441, ZFP82, DRAP1, ETV1, GATAD1, ZNF572, ZBTB9, TEAD2, CCNT2, SMARCA5, ZSCAN25, ZNF579, ESR1, CSDC2, ZGPAT, TOX, MZF1, ZNF552, ZNF366, PREB, ZNF473, ZBTB46, ZNF266, ZMYM2, HES2, THAP11, FOXS1, ID3, THYN1, MYB, KLF6, EGR1, HNF4G, CREB3L1, TEAD1, ZNF174, ZNF850, ZFP37, MYPOP, MTA1, NFE2L1, SNIP1, ZC3H8, BRD4, ZNF460, AKAP8L, IKZF5, ZBTB38, RBAK, PBX1, CCAR2, YBX3, ZNF878, HMGA2, TOPORS, HOXA9, ZNF569, MED1, FLYWCH1, TSC22D2, CREB5, ZNF777, ZFP91, ZNF510, ZNF780A, MTA2, ZBTB10, ZBTB2, GLI4, ZNF695, ZNF561, ZNF26, ZFP41, IRX3, HOXB6, ZNF764, FOXA2, ZNF257, FOXO1, RAD21, GFI1B, ZC3H4, EEA1, ZBED1, ZNF175, ZNF77, ZNF133, WIZ, ZNF660, SIN3A, SMARCC2, NUFIP1, ZXDB, SPI1, KMT2B, TARDBP, SUZ12, ZNF768, ZNF571, ZNF256, ZNF239, KDM1A, PHB1, ZNF746, ZNF264, EMSY, ZSCAN9, ZBTB17, PCBP1, PRMT5, ZNF791, ZNF574, ATF1, ZNF792, RFXANK, SMARCC1, ZNF202, IKZF1, TSC22D1, ZMYM4, NFATC1, CTBP2, ATOH8, ZBTB20, CEBPG, ZNF138, ZNF577, ZNF20, ZNF277, RBM34, ZBTB34, FOXC1, KLF1, ZSCAN23, ZNF490, SOX18, ZNF549, ZNF189, ZNF75A, ZKSCAN1, ZNF223, RELA, TIGD6, PAWR, ZNF212, REPIN1, ZNF214, ZNF134, HOXD13, ARHGAP35, SMAD4, SNAI1, GTF3C2, ZNF76, TRAFD1, PAXIP1, ZNF337, MCM3, NR2C1, DEK, ZBTB37, FOXJ3, PRMT3, ZNF701, FOXJ2, ZNF782, ZSCAN12, DZIP1, ZNF655, TEAD3, TAF15, KLF12, TBP, TBPL1, SALL1, MAX, ZNF564, RBM25, SREBF2, ZNF362, ZFHX3, MLX, TFAP4, CHD1, ZNF205, MLXIP, ZFY, COPS2, ZNF790, ZNF827, SMC3, RFX3, ZNF704, SP1, SMAD3, GTF2I, ZBTB7B, FEZF1, CBFA2T2, ZNF501, ZNF2, EHMT2, TP53, HES1, STAT3, ARID5B, KDM5A, CGGBP1, CREBBP, ETS2, GLIS1, NRF1, MITF, GTF2F1, FBXL19, ZKSCAN8, POGZ, FOXA1, ZNF619, MAF1, HNRNPL, SSRP1, DLX4, ZNF710, BAZ2A, ZBTB14, SIX5, ZBTB1, TCF4, ZNF221, KDM4B, ZNF724, NR4A1, ELF1, ZFP30, ZNF485, HDAC3, SP4, HNRNPH1, KLF7, NFYB, ZFP1, GATA3, ZBTB48, MEF2C, MAFG, ZSCAN22, HEY1, ZNF713, BCOR, ZNF165, FOXP1, ZNF224, ARID1B, ZNF140, ZNF776, RXRA, PRDM6, SNAPC5, NR0B2, GTF3A, OTX1, OSR2, ADNP, HLTF, ZNF687, LRRFIP1, HMG20B, HNRNPK, AGO2, LARP7, CSRNP2, ZNF84, HDAC6, ZNF25
